Source: Rummagene, which extracts columns of genes from supplementary tables. Genes are given as human symbols even where the study used another organism, and not in the table's order.

Genes (5): BCR, EVC2, IRF1, KAZN, PER1
Column: 12889_2013_Article_7352.pdf-2-Unnamed_1

Paper: PMC4287477
